Paper: PMC4440677
Source: Rummagene, which extracts columns of genes from supplementary tables. Genes are given as human symbols even where the study used another organism, and not in the table's order.

Column: nihms684572.nxml--Unnamed_0
Caption: we noticed that RMR is positively associated with FI34 among nonagenarians, as shown in **Table 3**  Association of RMR and CPK with FI34 in “old” males and females in the Louisiana Healthy Aging StudyVariableAgeFMFFMTDEERMRCPKIGF1T3T4
Genes (6): ABCA4, CD4, FMOD, IGF1, PIK3C2A, SLC25A5
